Paper: PMC11083689
Source: Rummagene, which extracts columns of genes from supplementary tables. Genes are given as human symbols even where the study used another organism, and not in the table's order.

Column: cells-13-00725.nxml-Table_1-Protein_Antigens
Genes (17): CD22 CD274 CD276 CD70 CLDN6 EGFR ERBB2 FLT1 FOLH1 GPC3 GUCY2C HLA-G MUC1 ROR1 ROR2 SDC1 TM4SF1
